Paper: PMC11027902
Gene lists read by software from the paper's tables and supplementary files (Rummagene). Names were converted to human gene symbols, whatever the organism studied; row order is not kept.

Column: PHY2-12-e16009.nxml-TABLE_1-Groups
Genes (5): BAG6, C6orf47, CLIC1, GPANK1, PRB3

Column: PHY2-12-e16009.nxml-TABLE_2-Groups; PHY2-12-e16009.nxml-TABLE_3-Groups; PHY2-12-e16009.nxml-TABLE_4-Groups
Genes (6): BAG6, C6orf47, CLIC1, GPANK1, PRB3, ROS1

Column: PHY2-12-e16009.nxml-TABLE_5-Groups; PHY2-12-e16009.nxml-TABLE_6-Groups; PHY2-12-e16009.nxml-TABLE_7-Groups
Genes (6): BAG6, C6orf47, CLIC1, GFAP, GPANK1, PRB3
